Paper: PMC8616109
Source: Rummagene, which extracts columns of genes from supplementary tables. Genes are given as human symbols even where the study used another organism, and not in the table's order.

Column: cells-10-02882.nxml--Unnamed_2
Caption: < 0.05, but only 43 genes had at least a 1.5-fold change in expression (**Table 1**)  Genes regulated by 10 μM BPA, BPS and BPF in Ishikawa cell (fold change > 1.5, p < 0.05)PGRTHBS1NPPC-DHRS3SLCO2A1ANO1G0S2TGFAMMP17LOC100506966PEG10LOC100505987PIM1NRTNMYCDEPTORSLC7A5GDPD5OLFM1SNORD99SLC7A5P2POLR3GEPB41L2RNU7-24PSTC2DNAJB9LGR5GPR110SLC2A12MEOX1SOX4RNF144BPIH1D2ERP27
Genes (29): ADGRF1 ANO1 DEPTOR DHRS3 DNAJB9 EPB41L2 ERP27 G0S2 GDPD5 LGR5 MEOX1 MMP17 MYC NPPC NRTN OLFM1 PEG10 PGR PIH1D2 PIM1 POLR3G RNF144B SLC2A12 SLC7A5 SLCO2A1 SOX4 STC2 TGFA THBS1
